Paper: PMC4070949
Source: Rummagene, which extracts columns of genes from supplementary tables. Genes are given as human symbols even where the study used another organism, and not in the table's order.

Column: pone.0100595.s004.doc-0-Gene
Caption: genome V2.0 oligonucleotide microarray, and the accuracy of array was verified using qRT-PCR technique (**Table S3**)  Gene expression ratio obtained through qRT-PCR and microarray. (DOC)  Click here for additional data file
Genes (5): IFI27 PCNA CCNA2 KIF2C MAD2L1

Column: pone.0100595.pdf-2-Unnamed_0
Genes (9): GMNN POLE3 PCNA FEN1 GINS2 TYMS RFC2 BBC3 MCM7
